Source: Rummagene, which extracts columns of genes from supplementary tables. Genes are given as human symbols even where the study used another organism, and not in the table's order.

Genes (18): CCR5, CCR6, CCR9, CD24, CD27, CD44, CD69, CSF2, CXCR6, DPP4, IL17A, IL18, ITGAE, LAMP1, SELPLG, TBX21, TNF, ZBTB16
Column: 12929_2025_Article_1125.nxml-Table_1-Name

Paper: PMC11871619
